Paper: PMC7452772
Source: Rummagene, which extracts columns of genes from supplementary tables. Genes are given as human symbols even where the study used another organism, and not in the table's order.

Column: ECE3-10-8976.nxml--Gene_symbol
Caption: To identify any candidate morph (phenotype) genes, we mapped the 1**2**  List of candidate genes identified in this study, and how their functions may be relevant to their classification as being associated with phenotype versus plasticityDMDSACSAFG3L2CLIP1CUL9FAPGPR83IBTKJUNMAP3K4MAST2MED13NDUFAF7NHLRC1SSH1TENT5A
Genes (16): AFG3L2 CLIP1 CUL9 DMD FAP GPR83 IBTK JUN MAP3K4 MAST2 MED13 NDUFAF7 NHLRC1 SACS SSH1 TENT5A
